Source: Rummagene, which extracts columns of genes from supplementary tables. Genes are given as human symbols even where the study used another organism, and not in the table's order.

Genes (49): WWP1, SMAD4, BCL6, EPHA4, E2F7, ADORA2B, PLK2, SEMA6D, AFF4, NPEPPS, SPRY2, RAP2A, PCBP1, SMAD7, RARB, GID4, CLIC4, NFIB, CTDNEP1, PRKCE, RECK, PBRM1, SOX5, ALDOA, CREB1, NFAT5, BTG2, IRAK1, DDAH1, STAT3, MTA2, PPIF, SATB1, LONRF1, EYA4, NCOR2, UBE2N, JAG1, NUMB, SEMA6A, YOD1, FBXO11, NR5A2, PDCD4, TRAF6, ADNP, BMI1, SOCS6, TGFBI
Column: 12865_2020_386_MOESM6_ESM.xlsx-Sheet1-Unnamed_3
Caption: Target genes of differentially expressed miRNAs identified in the validation cohort (miR-27b-3p, − 21-**5**)  Additional file 6: Supplementary Table S5 - Predicted and validated target genes of 6 differentially expressed plasma EV-miRNAs in the validation cohort. Shown are 61 target genes selected based on the rule: 1) present in both miRDIP and miRWalk predicted target lists; OR 2) present in either miRDIP or miRWalk predicted target lists and experimentally validated (miRTarbase)

Genes (32): IRAK1, SEMA6D, NCOR2, PLK2, FOXO1, NPEPPS, SATB1, GID4, RECK, RASA1, TIAM1, WEE1, EYA4, ADNP, PBRM1, TGFBR3, PEG10, RAP2A, BTG2, NFIB, SLC7A1, E2F7, AFF4, CYP1B1, SOX5, CCNG1, ABCA1, PPIF, LONRF1, VEGFC, PA2G4, CLIC4
Column: 12865_2020_386_MOESM6_ESM.xlsx-Sheet1-Unnamed_7

Genes (52): VEGFC, BCL6, STAT3, ALDOA, PDCD4, SMAD4, TGFBI, PLK2, SPRY2, CYP1B1, SEMA6A, PRKCE, CLIC4, NFIB, DDAH1, BMI1, IRAK1, RASA1, FBXO11, CCNG1, SMAD7, CREB1, ADORA2B, SOX5, TRAF6, WWP1, RARB, NFAT5, NR5A2, WEE1, PEG10, ABCA1, SATB1, SOCS6, BTG2, JAG1, YOD1, MTA2, NUMB, PA2G4, EYA4, TIAM1, FOXO1, RECK, EPHA4, PPIF, PCBP1, NCOR2, TGFBR3, SLC7A1, UBE2N, CTDNEP1
Column: 12865_2020_386_MOESM6_ESM.xlsx-Sheet1-Unnamed_12

Paper: PMC7656686
